Source: Rummagene, which extracts columns of genes from supplementary tables. Genes are given as human symbols even where the study used another organism, and not in the table's order.

Genes (7): EGR1 GAPDH CASP3 H2BC12L SHPK CDC25B CXCL2
Column: toxins-12-00023.nxml--Genes
Caption: synthesized by a commercial company (Sangon Biotech Co., Ltd., Shanghai, China), are shown in **Table 2**  Primer sequences for the quantification of genes by quantitative reverse transcription-polymerase chain reaction (qRT-PCR). CASP 3, caspase 3; CXCL2, C–X–C motif chemokine ligand 2; CDC25B, cell division cycle 25B; EGR1, early growth response 1 (EGR1), H2BFS, H2B histone family members; SHPK, sedoheptulokinase; TFEC, transcription factor ECGAPDHCASP3CXCL2CDC25BEGR1H2BFSSHPKTEFC

Paper: PMC7020595
